Paper: PMC4441321
Source: Rummagene, which extracts columns of genes from supplementary tables. Genes are given as human symbols even where the study used another organism, and not in the table's order.

Column: srep10514-s1.pdf-5-GeneName
Caption: Supporting Information
Genes (17): AICDA, CCDC66, GALC, GPATCH4, HLA-A, HRNR, IFNA10, IFNA4, IPO5, LRRC37A2, MICB, MST1, MYH15, OR2B11, RNF145, SIGLEC12, THOC3

Column: srep10514-s1.pdf-8-Gene
Caption: Supporting Information
Genes (31): CARD6, ERBIN, IFNL1, IFNL2, IFNL3, IL10, IL10RA, IL10RB, IL12RB1, IL18R1, IL1RAP, IL1RN, IL22, IL22RA1, IL22RA2, IL23A, IL23R, JAK1, JAK2, NDUFA13, NLRC4, NOD2, PDZK1, PDZK1IP1, RIPK2, SLC17A1, SLC22A4, SLC22A5, SLC26A6, STAT3, UCN2

Column: srep10514-s1.pdf-121-STMN1
Caption: Supporting Information
Genes (39): ATM, BHLHE40, BRCA1, CCR1, CLCN3, DDX54, EHMT1, FADD, FCGR2A, FGFR4, GATA2, IFNAR2, IKBKB, IL1R1, IL21, IL21R, IL38, JUNB, KIFC1, KPNA1, LCK, MAP3K11, MSH2, MSH6, NLRP1, NLRP4, PRKDC, RECQL, SH2D2A, SLC22A11, SMARCE1, STAT1, STAT5A, TOP3A, TRAT1, TREX1, TYRO3, UCN3, ZNF467

Column: srep10514-s1.pdf-122-HUS1
Caption: Supporting Information
Genes (12): ADAM12, ANKRD11, BTK, CHAF1A, DOCK1, DOK1, ELMO3, IL6R, ITK, KIR2DL3, MAGEA12, PIK3R1
